Paper: PMC6777736
Source: Rummagene, which extracts columns of genes from supplementary tables. Genes are given as human symbols even where the study used another organism, and not in the table's order.

Column: v1.xml-Table_2-Gene
Genes (16): ROM1, PCDH15, ALMS1, PITPNM3, INVS, CA4, TTC8, RP9, PEX7, PDE6C, EYS, CDH3, CEP164, CEP19, OPN1SW, PROM1
